Paper: PMC11210721
Gene lists read by software from the paper's tables and supplementary files (Rummagene). Names were converted to human gene symbols, whatever the organism studied; row order is not kept.

Column: 44276_2024_Article_37.nxml-Table_1-Unnamed_0
Genes (5): IL6 IL17A IL10 CCL2 CXCL8

Column: 44276_2024_Article_37.nxml-Table_3-Protein
Genes (27): CCL8 KITLG IL2 TNFSF12 CXCL5 IL9 IL13 IL15 CXCL10 CCL2 HGF TNFRSF8 LIF FGF2 CCL7 IL27 IL18 CXCL11 TSLP TNFSF10 MIF IL7 CCL20 IL6 IL3 CD40LG IL22
